Paper: PMC7775489
Source: Rummagene, which extracts columns of genes from supplementary tables. Genes are given as human symbols even where the study used another organism, and not in the table's order.

Column: fncel-14-601324.nxml--Channel_protein
Caption: et al., 2018; Zeisel et al., 2018 to profile the expression of ion channels (**Table 1**)  Ion channels expressed by CNS capillary pericytesKir6.1Kir2.2Kv1.2Kv2.1Kv6.1Kv7.4Kv7.5Kv9.1Kv9.3K2P3.1KNa1.2KCa2.3TRPC1TRPC3TRPC4TRPC6TRPM3TRPM4TRPM7TRPML1TRPP1TRPP3TRPV2IP3R1IP3R2IP3R3Cav1.2Cav1.3Cav2.1Cav3.1Cav3.2Orai1Orai3CaCC (TMEM16A)ClC-2ASIC2Nav1.2Nav1.3P2X1P2X4Piezo1TPC1TPC2
Genes (16): TRPC4, TRPM3, P2RX4, PKD1, TRPM7, TPCN1, TPCN2, ASIC2, TRPC1, MCOLN1, TRPC6, PKD2L1, TRPV2, P2RX1, TRPC3, TRPM4
